Gene lists read by software from the paper's tables and supplementary files (Rummagene). Names were converted to human gene symbols, whatever the organism studied; row order is not kept.

Genes (1880): ZNF160, ARHGAP33, TOP6BL, CCDC9B, UAP1L1, HES1, SULT1A1, MFSD6, WDR91, GPR160, ZSWIM6, LACC1, HCFC2, SYNJ2, MALT1, KLC2, DNMBP, HECTD4, NR3C1, MIDEAS, HSPA13, LST1, GTSE1, MCM8, SNX10, CCSAP, FAABTP, ERAP2, NDFIP2, ITGB1, MLLT11, CDC42BPA, SAMD8, KLHL36, HGSNAT, TSPAN14, MVD, BST1, WDFY1, ARAP1, FTH1, APC2, TET2, RND1, MAP3K2, MAP2K1, CREB3L2, REEP3, NCEH1, STXBP1, ANXA5, SASH3, AFDN, RHOH, ANKRA2, ZNF213, AKNA, HACD4, SKIL, GALNT3, SGCB, CCR1, TUT7, GNAI2, SLC12A6, FGD3, ATP11A, SLC66A1, PRAM1, VEGFA, DIAPH3, RNF185, NQO1, RHOB, RHOQ, ZNF671, CRIP1, SLC9A6, LDLR, NFATC1, CABIN1, SCD, PANX2, GAS1, CD83, CMTM1, RHOF, FZD2, HRH1, TMEM53, NIBAN2, GALNT6, NAMPT, SIRPB1, ITGAV, ANKRD13D, TIMP1, KDM1B, SEC31A, TMF1, INHBE, RTKN2, GFPT1, DCK, MCAM, ANKRD44, PDE4DIP, KIF24, SUSD6, PREX1, CAPN7, ZEB1, SERINC3, EHD1, PGPEP1, NCOA3, BIRC3, S100A1, NCOA7, HABP4, KIF1B, ELOVL6, LAPTM5, TRIM38, PHTF1, FAM76A, ARFGAP3, SMCO4, CCDC82, SMC4, C11orf21, LSP1, STK24, ARHGEF2, DDIT4, SLC31A1, EFR3A, TAGAP, SLX4IP, GSTZ1, BCL9L, SSH1, DHCR24, ANKRD52, TNIP1, DOCK5, CCDC88B, TLNRD1, THAP10, CRTC3, TRIB2, SLC7A7, ICAM1, RAB23, TNFSF13, CLEC5A, TINF2, TRIB3, HCN3, CLASP1, ZNF217, CSRP1, DNAJC4, ABHD15, PHTF2, RDH11, OGA, ANXA9, PRAG1, PARP14, RCAN3, NXPE3, PTPRJ, PLEKHA5, C3, IL16, CAPG, G6PD, RB1, RASGRF1, MCRIP1, PIK3C2B, SAMD9L, IL10RA, GORAB, PTPN6, LIMK1, CDKN1A, METTL25B, DAB2IP, PDLIM5, DDX59, CCDC142, NIBAN1, GPR132, AKAP9, GGT1, CCSER2, MAP1LC3B, DDAH2, PEA15, TNFSF9, ID3, KMT5A, HELZ2, TRAK2, NRM, SPSB2, MICALL1, CHST2, CBL, MXD1, RHBDF1, IDS, TBC1D20, ALOX5AP, RBCK1, CASP9, TOM1, RAB11FIP4, LHPP, EPOR, FPR2, PPP1R3D, MPG, EPS8, PTBP3, RAB8B, ACSS2, HBP1, ITGB2, PTPN12, BRD10, IL32, SECISBP2L, TIFA, HECA, RABGEF1, APOLD1, DAPP1, CBR3, LNX2, ATP2A3, SKAP2, SLC26A2, PLP2, CCNJL, KLHL42, NAGK, DPYD, HACE1, ARL6IP5, NOTCH1, KIF13B, ZNF300, ARAP3, IGFBP6, BLTP1, WIPF1, NDFIP1, ANKRD9, RALGAPA1, PTMS, LXN, QRICH2, GATAD1, DYNLT1, MAP3K3, ABHD4, CEP85, CEP164, CASP8AP2, CEP19, LIMS1, SHISA4, TK2, TSC22D2, HMCES, CPT1B, SSBP3, ASB16, OPRK1, RETREG3, OAS3, RNF125, PIP5KL1, HERPUD2, FKBP9, LAT2, MORN4, NDRG1, DOCK8, ALAS1, MYO1F, LASP1, ZNF429, INAVA, NLRX1, MAML3, ANO6, HS1BP3, CDS2, ARPC4-TTLL3, TRAF1, CDC42SE1, DHX58, SPRED2, POU2F2, DENND1C, GHRL, VSIR, TGFBR1, DCP2, SEC61A2, GTPBP2, SYT11, IL18, OSTM1, CARD19, VANGL1, RBMS1, ENTPD4, SYTL3, SESN2, IFIH1, NT5DC2, ACVR1B, SH2D3C, COXFA4L2, SH3TC1, PPP1R15A, NRIP1, CLEC2D, UNC5B, PLEKHA2, SSH2, ASAH1, IDH2, CHMP5, IDUA, SPOPL, RNF6, S100A6, SLC10A3, TNKS, OSBPL11, INPP5F, STS, TMEM170B, DNASE1L1, WASHC3, FIG4, IFNGR2, ERBIN, IRF1, ZFAND3, NEMP1, KANK2, KRTCAP3, NRP1, CASP3, CLU, ZNF311, SPATS2L, FOS, KRCC1, TESK1, GCH1, LMBRD2, TFE3, GKAP1, ETV4, ZNF791, IL17RA, DGKQ, PSMB9, NEK7, TNRC18, ZCCHC24, CCL4L2, WNK1, CCL2, GLIPR2, APBB2, ZNF772, MYH15, COL15A1, GPSM3, FZD7, NCF1, CSTA, STX7, SLC6A6, DENND5A, RIT1, ZCCHC14, DUSP1, APAF1, ZNF230, VASH1, IER5L, PXN, POLH, BCL6, PROCR, TP53I13, SPON2, SIPA1L1, TBC1D17, C22orf23, EP300, CASP8, PTK2B, PPM1M, SP2, FRRS1, MAP3K6, CCNE2, TNFAIP3, CYFIP2, AP1S2, ICA1L, MMD, MMAB, SH2B3, C5AR1, TNFRSF12A, GSKIP, BMPR2, ULBP2, BTG2, BLVRB, RRM2, PIKFYVE, PLXNA3, CD3D, ETV5, N4BP3, PAQR4, ZFPM1, KCTD7, TLR6, PGM3, JRKL, ASPDH, MOB3C, HLA-B, ATP2B1, PIERCE2, CALU, BCL3, SH3BP2, PFKFB4, STARD4, STRIP2, PLEKHO2, POLD4, IRGM, TAGLN, CD63, RFFL, SOCS1, KDM3A, LCP2, QPCT, CAMP, ZFP36L1, NAB2, WSB2, MOV10, ZBTB21, SVIL, SNTB2, FGGY, CALHM2, PLXND1, RAP1GAP2, RUBCN, COQ10B, INAFM1, GRN, SFXN3, INSIG2, TBC1D16, SELENOS, PADI4, ACBD5, PABPC1L, ATP2B4, SLC25A35, PIK3CG, BORCS6, GCHFR, SPATA2L, CALM1, RTL6, GNG13, IER2, CUL7, CUEDC1, ZDHHC11, CRYL1, SPATA32, LMO7, TMBIM1, GPSM2, ATP6V0A1, VPS26C, ATAD2B, RNF38, HLA-C, ZNF697, DHRS2, BIRC2, BRI3, NPL, LCP1, DTX3L, DENND6B, MYO5A, BCLAF3, CASP7, ING1, LPAR2, CHGB, PPP2R5A, NEK8, PLAUR, MCL1, SESN3, CHD2, OSTF1, ITGAM, C19orf38, UBTD1, FST, SGPP1, NABP1, SNX9, CLDND1, TEP1, MBOAT1, IGF2R, SUN2, TULP3, FOXN3, HMGCL, RNPEPL1, NMT2, KLF9, HERC3, CDK17, TTYH3, RHEX, ALKBH6, DBI, PLAU, GLIPR1, UBE4A, SNAI1, BEST1, HVCN1, TRIM62, FERMT3, WBP1, BBIP1, KIF3C, NHLRC2, DSE, FAM8A1, ADCK5, ABTB1, PGD, CTH, ARL6IP6, SREBF2, ACSL3, NLRP12, TMEM60, CTNND1, HBEGF, HSD17B7, OSBPL2, BMF, IRF2BPL, ACSL1, OPRL1, SIGIRR, FLNA, PPP1R13L, TNFRSF10A, CREB3, NFKB2, TECPR2, DRC2, KLF2, TRNAU1AP, GPR68, LPXN, CDC25C, METTL4, CCNYL1, SEC23A, LPIN2, TTLL3, NGFR, NHERF1, GNB5, UBA7, COG4, TNFRSF1B, VEZF1, SMPD1, CYP2R1, IPMK, TCN2, KCTD9, DMWD, TDRD7, ZFP36, CSGALNACT2, THAP8, MXRA7, SLC9D1, TAPBP, CCPG1, TRIM5, NBEAL2, GNG2, TMEM154, SMURF2, NUF2, SEL1L3, PCDH7, MOSPD2, P2RX4, FOXO3, DCUN1D3, SMAD6, NTSR1, EVA1B, ABHD3, ZNF888, RAPGEF2, ZMIZ1, RAD9B, DDX60L, DDB2, KHNYN, LYSMD4, KIFBP, GSN, GPR55, PCTP, ZC3H12A, ARID3B, FADS3, CDKN2C, PLD3, COG6, SERPINA1, NIT1, CLEC4E, TNFRSF10B, CARHSP1, ANKRD42, PRF1, ATP11B, BMP4, CLIP1, VCL, S100A3, SKA1, CPEB4, SLC67A1, KLHL5, JMJD1C, TK1, PLK3, S1PR2, LATS2, MED13L, SEMA4B, ATF3, TGM3, TICAM1, ZBTB34, LFNG, ATOSB, MARCKS, NOL4L, RHOBTB3, CD70, KIAA0232, PPFIA1, CCDC183, PSAP, LDLRAP1, FXYD2, SETD7, PACS1, ADGRL1, SAMSN1, PRMT2, IQGAP2, LGALS1, WDTC1, RNF149, TNFRSF14, CD101, B3GNT2, TMEM127, FAM50A, CNIH3, MYL12A, CDKN2B, RNASE6, KLHL6, PSPH, OGG1, DLG5, CD86, CKAP2L, MAP3K10, GPR3, LEPROT, NEK2, ATM, CD300LF, RGS16, MMP9, GOLGA2, B3GALT4, TIMP2, HERC1, HDGFL3, C15orf62, PLPP5, SERPINE3, IFT80, ASF1B, SSH3, ZFP28, TM6SF1, DUSP16, KBTBD2, ZNF641, UFL1, TYROBP, DNASE1, R3HDM2, HJURP, SPACDR, NPC2, GALNT12, ABHD16A, IL4R, SMARCA2, MPZ, AGFG2, CREBBP, SMOX, E2F7, PSEN1, GPR108, TNFAIP6, HOOK2, DRC9, RAB3D, LHFPL6, EPM2AIP1, BTBD10, NMRK1, MELK, CD96, PMAIP1, SLC25A40, TBC1D10C, CDK19, TPST2, BCL2L1, ADGRE2, ARHGAP25, CMTM8, EGR1, EEIG2, PBXIP1, SNN, PDE8A, PLXNB2, NHLRC3, HMGCS1, ATG9A, MICB, DYSF, CD58, ORAI3, MAGEF1, ITGAL, DUSP10, BCL2A1, TUBA1A, LTA, RDX, ATXN1, ATP6V1B2, GTF2A1, NDE1, WDR76, BLVRA, HIF1A, ADAM9, DYNLT2B, RPS6KA5, ICOSLG, STX1A, TTC7A, ELMO2, ADD3, HEATR5B, ADCY7, CCDC71L, ZNF318, ZNF654, SWAP70, TREML4, RMC1, SP140, SCAMP2, KMT2C, ANKRD33B, FNIP2, PLEKHO1, S100A11, MAGEH1, SCARB2, FAM47E-STBD1, PELI1, CXCL8, CCDC15, SKI, PANK3, IL9R, PDCD4, SEC14L1, DOCK10, TRIM39, NCOA2, NCOA1, SH3GLB1, FEM1C, TNFRSF13C, STX5, APOBEC3B, SLC44A1, BARD1, TRIM8, FADS2, NRGN, DUSP22, ZBED6, RNF19B, IL3RA, LMBRD1, RNASEL, ZNF518A, DHRS1, LILRA2, SPIN4, ERMP1, GABARAPL1, ARG2, MR1, ARHGAP45, RACGAP1, GOLGA3, DPYSL2, SNX30, LRRC25, LONRF1, RASSF2, CXCR3, CLCN5, NXPH4, SH3BP1, TIRAP, SP4, SS18, FPR1, FAM76B, ENDOV, GRTP1, NPC1, ARMC12, IFITM10, BSDC1, EVI2A, RIGI, OSM, MARF1, SPACA6, AHDC1, S100A9, ENC1, ZBED8, RASAL3, RGL2, CD52, BRIP1, SHCBP1, NKG7, CYTH4, WIPF2, METRNL, PAG1, KDM6B, KLF3, CPD, PHLDA2, CTSD, ACAT2, PLEC, FGFRL1, DNMT3B, NARF, PRR33, PLXNC1, KLF12, MAST3, B4GALT1, ERG28, RP2, MFSD11, TCN1, BIN2, LMF2, C12orf57, ARID4A, CCDC136, CLN3, PATL1, VAT1, SLX4, MASTL, PDGFA, RC3H2, SWI5, SP1, E2F8, SLAIN2, FAM177A1, RAB33B, NFE2L1, CAP1, SLC37A1, ODF2, LMNA, CPNE8, LAMB3, MTMR3, IER3, FANCI, GDAP1L1, RESF1, PTPRC, GAB2, AMN1, IFT27, AGRN, ACBD3, ZBTB7B, RANBP9, RETN, PIAS3, LYN, SLC17A5, NINJ1, SLC16A5, HMOX1, ARSG, MAGED2, PLEKHF1, SYNJ1, TBC1D9, GOLM2, SRGAP2C, PCYOX1, IFI16, CEP120, CYSTM1, MROH1, AHR, C2CD2L, SH3BGRL3, EDEM1, TGFBR2, BHLHE41, RDM1, MNMIP1, NAB1, EMP3, PKD1, KIFC1, GSDMB, HSF4, RSPH3, FILIP1L, CKAP2, PINK1, S100P, DGCR6, ANKRD12, GPR84, C5orf34, CEP55, ARID5A, RNF215, ITSN2, TADA3, PHOSPHO1, SUCO, FBXO21, KREMEN2, NUSAP1, TMSB10, NCR3, CEP97, ZNF789, TRIM69, NFKBID, NDST1, CNN2, ZNF710, UBQLN2, SLCO3A1, CARD16, RAP2A, EBP, ITPR1, RAP2C, MYO15B, RAB11FIP3, TSSK4, LNPK, FOXM1, ZYX, AMACR, RALGDS, PBLD, KIFC2, ARL8A, GBP2, TGIF1, NEIL1, FSCN1, OSCAR, TBC1D10A, ESCO2, IZUMO4, CEP295, EHHADH, DOP1A, ARF4, CALCOCO2, JOSD1, TP53I11, SPPL2A, SRGAP2B, KIFC3, MOSPD1, CTSK, KCND1, SREBF1, CAST, XRN1, CHI3L1, UPP1, STK17B, FOXP4, ABHD8, C4orf33, TBL1X, CIT, ALOX5, RUSC1, TNRC6C, SH3PXD2A, HPCAL1, RRAGC, IFFO2, FZD1, TDRKH, FLOT1, CENPI, TREM1, OCEL1, MIDN, MAFF, SPRY4, GSR, RHEBL1, LPGAT1, HDAC6, SLC25A42, WDR37, PAQR6, IFIT3, TCF19, NFIL3, ANXA2, TSC22D3, H1-10, AFF4, SBF1, CERS4, S100A4, TCIRG1, CSRNP2, E2F2, MVP, ERV3-1, TGOLN2, P2RX1, WIPI1, NAA11, PDK3, ARHGEF40, KAT2B, ZBTB18, PNPLA1, RFX2, MMP25, GPR180, YPEL5, PEX39, CDCA2, MGME1, RMI2, VAMP1, MPZL3, ME1, PAPSS1, NCF2, TXNDC16, APOL6, ADAM8, SLA, ITGAX, B4GALNT1, ENPP4, BBX, GAS7, DOCK11, PHLDA1, ARMCX3, CCDC126, SH2D2A, ADAM17, SEC24A, PACS2, WASHC2C, CHKB, MSMO1, USP18, PIK3IP1, ARHGAP18, MGST3, MOSPD3, INSIG1, MGAT4B, LGALS3, FNIP1, FBXO6, FURIN, NEDD4, CSF2RA, MXD3, MOXD1, ALPK1, PYROXD1, MEIS3, SEC16A, SUCNR1, GBP3, IL1RAP, GOLGB1, NCOR2, STRN, JUNB, KLF7, KLF13, KDM4C, SPG11, WDR44, PRNP, ITPR3, NUMB, HPS3, SENP7, SERINC1, NFKBIZ, ARHGAP9, PDE1B, MVK, USP35, EEIG1, HMMR, MMUT, RAB22A, JAK1, TMEM107, WDR45, CHPF, INKA2, LRP8, KLHL24, MS4A4A, ILK, SAMTOR, PTGS1, TLE3, RAB2B, CCNDBP1, IFI6, CMTM3, CATSPERH, KCTD12, DMPK, CDC14A, NOL3, DEDD2, PBK, RETREG1, GDF15, KIDINS220, ZNF718, IL4I1, AGAP2, JMJD7-PLA2G4B, INPP1, EPHX1, APOBR, BLZF1, MYO1G, PHF20L1, CLCN4, CCDC69, AVPR2, MRNIP, FREY1, NIN, PLEKHG2, SEPTIN1, RGS2, CUL4B, FDFT1, SLC16A13, SPAG9, DNM1, TMEM184B, ATP13A2, NCAPD2, SPINT1, IRF5, TANK, FMNL3, FAM229A, CLDND2, SLCO4C1, CTSS, TMEM87B, CD48, MEX3C, SGO1, DAAM1, ENDOD1, C21orf58, GNE, TMOD2, PDP1, FOXJ2, IRF7, DDX60, ABCA7, NUDT14, FLOT2, ARHGAP31, PTPDC1, CYLD, MSANTD2, CFAP126, MEI1, DENND4C, NEDD9, LEF1, AGTRAP, FMNL1, FAM111A, ATP1B1, PRKCD, BBC3, TM7SF2, SH3RF3, VASP, ZNF117, MAP3K14, SIGLEC6, APOL2, RASSF5, SIGLEC5, HINT3, SIGLEC14, SIDT2, MATN4, DEPDC1, RETSAT, ZNF528, RAPGEF1, SNX20, FCGR2A, SOAT1, GSK3B, SERPINE2, SERTAD1, SPP1, RAB11FIP1, ZNF319, SLC35A5, NRBP1, CHAC1, PRDM8, TMC8, SRXN1, OLIG1, CAPN2, GABARAP, DYNLT3, WBP2, CYP51A1, PPP1R16B, ZBTB22, CEBPB, ARHGAP26, ATP6AP1, IKBKE, ESPL1, FAM110A, HMGCR, SH3BP5, SLC38A2, FAM43A, RRM2B, ZNF66, ACOT11, AKTIP, CCL5, VLDLR, MOB3A, CTSZ, COPG1, ANLN, ARL2BP, MFGE8, ITPR2, FADS1, ANO8, KIF21A, PLCH1, CACNA2D4, BTBD3, ZNF211, UNC119, SIGLEC10, SQSTM1, JAG2, ICAM3, PLEKHH3, RAB37, MMP14, PTPN22, TMEM71, HEXB, KLHL22, TUBA4A, CAPS, CORO1B, MINDY2, FAM219A, TACC1, UBXN4, DPY19L1, MCUB, DNASE2, ITM2B, STX11, ALDOC, MBP, GPD2, ADM2, VMAC, ETHE1, SMIM14, CGGBP1, TRAPPC6B, PJA2, ZNF385C, PCNX2, MFAP4, PTH2R, CYTH2, TNKS2, RECQL, MILR1, C1RL, PHLPP1, SV2A, FBXL13, RASSF4, PTCH1, SCYL2, ZSWIM8, LY96, RAB24, GPR137B, ST3GAL1, STC2, SRGAP2, SEC24D, VPS9D1, CNNM4, RNF166, TMX4, PARP9, PIP4K2C, WDFY3, TREML2, CYP1B1, SGK1, DGKD, PPP2R5B, RUSC2, GAS2L1, FAR1, COL11A2, CFAP58, FGR, OSGIN1, SLC22A15, MEF2A, CMTM4, INTS6L, ENO2, PAN2, SLC9A1, C18orf54, WDR1, ITPKA, CDC25B, ASRGL1, PPP3CC, STK40, CD244, CCND3, CYTIP, PHF21A, S100A13, MED14, CLCN3, LRRC57, TMEM140, RAC2, FRAT1, AIDA, PRC1, CCNG2, ARPC5, LRP11, LASP1NB, C18orf32, B3GLCT, LIN54, NBR1, BTBD19, LRP10, DIP2A, OPTN, TRPV2, MINPP1, SLC36A1, PTPN18, CFAP184, PYROXD2, PRKCB, HOXA1, JAK2, TIPARP, ZFYVE21, NEU1, STX3, POGLUT3, PILRA, SPTAN1, PLEKHG3, QPRT, CTTN, TTC38, PI4K2B, KIF21B, MCTP2, MAP3K12, PPP1R18, ELK3, CD300C, PCK2, KLF6, STAT2, IQGAP3, CDKN2D, SDCBP, NLRC3, SYNRG, OGFRL1, SRD5A1, FCER1G, PLPP1, NDST2, EFNA4, KATNAL1, APPL2, CD82, TOP2A, IL23A, CTSO, SQLE, SPATS2, PTTG1IP, SANBR, SYNE3, SLC1A4, VWA5A, BTG1, PRKAG1, UBR3, TIPE1, STAT3, RELB, EPHB6, SELPLG, RTL8A, ANKRD37, COPA, GPR35, CD79A, RENBP, EFNB2, TXNIP, ABHD2, PYGB, CAMK1, PANX1, SOS2, WDR47, RNF103, DOK4, CD37, DHCR7, NFKBIA, TRIM36, RAB4B, DNAJC13, PHGDH, CTR9, MMP24OS, IRF2, GPR137, ASB2, ERAP1, HCK, IL1RN, PSTPIP1, PLCD3, RASA2, PI4K2A, KLHDC7B, LTN1, ZNF837, SLC26A6, IDI1, MPPE1, PLXNA1, RNF39, MCEMP1, FBXL5, TSPYL2, TSHZ3, PBX3, ZER1, FBXO8, SLFN13, BNIP3L, TYK2, TAPBPL, CR1, IL10RB, RAB6A, GEN1, KCNE3, SESN1, SMAD7, ECM1, SLC25A24, CLSTN3, TMEM63A, DNAJB2, MYO9B, DUSP4, SLC46A3, DNAJB13, SEMA4C, CRACD, RNF146, CTNNA1, GADD45G, N4BP2, TPM4, CAMK2N2, UPB1, PCGF5, ULK1, TOR4A, SNX25, SESTD1, MON2, BHLHE40, PIK3CA, TNFAIP2, PTX3, ARHGAP27, LITAF, TRIOBP, CLIP2, CIC, TIGD3, SLC27A3, CSRNP1, DCPH1, PLA2G6, TAF9B, TPM1, SH3RF1, RAB43, RCBTB2, MYH9, BCAN, PIP4P1, CCDC92, SEMA7A, MAPK7, MKI67, LPIN1, TAP1, SLC16A6, PIP4P2, PIM1, CPE, HPSE, MEX3D, MYEF2, SLC66A3, SLC2A3, AHNAK, ARHGAP30, MEGF9, CD69, SNX33, ARL13B, IFIT2, RHOBTB2, EIF2AK3, RRAS, CABLES2, SYCE2, MAP1B, RHOC, FOSL2, LLGL2, ZSWIM4, TNFRSF10D, CDKN1B, GABPB2, BICDL1, TMEM44, JUN, TOB1, PPARD, ABI3, MINDY1, PHC1, IFI35, ITPRIP, CASP1, USB1, SCPEP1, NINJ2, HAGH, NEK6, GDI1, YIPF5, P4HTM, CKLF, CLIC4, CNEP1R1, UBE2H, ADARB1, H6PD, UBE2L6, B3GNT8, MANEA, EVI5L, RTL5, IFI27L1, CREBL2, ZNF175, DUSP6, S100A5, SDC4, F11R, CCL3, CC2D1B, TMEM175, ACVR1, TPP1, HLA-E, ATOSA, OSGIN2, PAFAH2, ST3GAL6, PPP1R12A, LNPEP, TFEB, FBXL17, IL11RA, NCAPG, LMBR1L, FHOD1, MICAL1, MIEF2, EEPD1, IFNAR2, TRAF3IP2, CCL20, RARG, HIVEP2, LTB, CLCN6, ATF5, CFP, P2RX7, DCLRE1A, CDC42EP2, ATXN7, CCDC93, FBXL3, EHBP1L1, ABI2, RGP1, WASHC4, C5orf22, PLCB2, ASPHD2, RNFT1, PTPRE, CHD9, IRGQ, IFFO1, TMT1A, OPN1SW, DDIT3, BTN3A1, RNF213, TUBB2A, WBP1L, SLC7A11, CTNNBIP1, CTDSP2, PLPP6, JMJD6, B3GNT5, JUND, TMC6, MCTP1, KCNK6, IPCEF1, KLHL2, HSDL1, SMIM29, DVL3, MAGI3, GNGT2, PCP2, TNFRSF4, KLF5, IFRD1, SC5D, BRPF3, STAM2, STIL, SIT1, EPG5, NFKBIL1, DVL2, FLCN, SH3GLB2, HCST, ATG16L2, IER5, OGT, EIF5A2, ARHGEF9, MTHFR, KLF10, KIF11, KNL1, AGO4, SERPINB8, ACTMAP, LSS, ATAD2, BAZ2A, PLSCR1, TMEM14A, PNPLA8, CD53, TES, C11orf24, IDH1, CSTB, HIVEP1, SEC22C, SLF2, COL9A2, SAT1, TBC1D7, DUSP5, SPSB3, GPR65, CEP135, TNFSF14, TMEM120A, ADGRG3, EMP1, CYTH1, MADD, PTP4A3, ZFHX3, OSBPL8, ZDHHC20, TP53INP2, ITGB7, HCN2, CCDC186, RUNX3, LDLRAD4, TRAF3IP3, PKD2, JAZF1, ISYNA1, DNMT3A, WWC3, HIPK3, ZBED11, ADORA3, UTRN, PTPN9, TGM5, TNF, ARHGEF11, STIM1, IQGAP1, RAB27A
Column: DataSheet3.xlsx-Intersection_FC_1_5_padj_0_05-Upregulated; DataSheet9.xlsx-Upregulated-MAT_RNA-Seq
Caption: Click here for additional data file

Genes (1577): WHR1, SMARCD3, S100A5, ULK1, GNG8, NBPF12, PRF1, DDIT4, CNN1, CCER2, RNF181, NPC2, PAN2, KBTBD2, P4HA1, CC2D1B, ASAH1, BSDC1, KIFBP, KCTD21, DHRS12, PI4KA, BBS2, YES1, ATOSA, VEGFA, PABIR3, ZP3, LIN7B, MXD3, ACCS, SLC38A10, CTSH, FAM171A2, H4C12, GPSM3, CLEC18B, PDLIM4, ACSL4, SWI5, UCN, RNF103, MYRF, NINJ1, LPAR2, RAP1GAP, DNAAF3, SAMD4A, SLC49A3, GPR183, ATP2A1, CD276, SPTBN1, GSDMB, TEAD3, BCAN, CCDC183, RNF185, PPIC, C12orf57, MBNL2, PLAUR, SLC35D2, TK2, METRNL, ANTXR2, RWDD2A, HMGCL, TES, MCL1, RUBCN, AMH, SEMA3F, LIMS1, OSTM1, FMNL1, ACVR1B, PMAIP1, CACFD1, ALDH1L2, SORT1, UBTD1, HOXB3, PNRC1, OR2AT4, SYNGAP1, IL6ST, TBX10, LASP1, STARD8, TMEM263, SLC7A8, RFFL, WRAP53, IL20RB, IGF1, PYGL, MBD6, PPP1R13L, MICA, REN, THBS3, AIF1, HELZ2, MYL6, EAF2, TM7SF2, TCIRG1, INAFM1, NMI, H2AC8, CYP3A5, SMPD1, SIDT2, EIF1B, CELF2, NOSTRIN, ACP5, AHRR, RAB4B, CTNS, CETN2, NR4A1, BCL2L1, KIF3C, DDB2, TCN2, MACO1, GDF15, GFPT1, SERF2, ARRB1, WDTC1, ADSS1, ZFAND2B, ACSM1, ERLEC1, IL18RAP, FNDC4, KIAA0040, BIRC7, SGK1, MICALL1, CMPK2, RBM41, LDOC1, RSPH3, SWT1, DUSP8, GPR137, RNASE1, NPC1, AKNA, C1QTNF12, DCUN1D3, PLEKHF1, TBC1D17, LRRC23, MVD, AGO4, CCDC92, NOTCH1, LGALS1, ADARB1, AMHR2, JAK1, TMEM158, TECPR1, SUSD1, SBK3, PPP1R18, PTPN21, ID3, CSAD, CYB5D2, TOR1B, ZNF350, USP35, TNFAIP3, ZBED8, MAN1A1, CDCP1, TSSK3, PRRT1, TAMALIN, ZER1, SPINK4, CCDC142, SLC7A11, GADD45A, GLA, NBR1, VAMP5, PELI1, DAB2, KCP, XIRP1, DHDH, PANX2, VPS9D1, TREML2, HYI, DHCR7, XPNPEP1, ICAM2, FTCD, CRTC1, CREBL2, TGFBR3L, CTTN, ZSWIM8, EXD3, ATP6V1E1, CUL7, TMC6, TBC1D3F, WDR37, QRICH2, RASIP1, MIB2, HSPA6, TRAPPC6A, TM4SF19, B9D2, H2AC18, ANXA4, TNS2, LAMB3, CNEP1R1, CIC, RHOB, LIN37, CYP51A1, S100A11, MMP24OS, MOSPD2, RNF19B, FOS, LRP12, IFI27L1, DMPK, SESN2, DDR1, CLCN6, NUDT14, LCP1, MOAP1, FMNL3, TNXB, CFAP251, TNNT1, NOL3, ABRACL, KLF9, SDSL, CLDN15, PAGE2B, NUPR1, ENTPD3, PBLD, S100A6, DOCK8, CCDC154, TFE3, GABARAP, ITGAV, VRK3, FLCN, PHLDA2, VPS18, EGFL7, TRIM6, KLHDC2, PAQR6, FAM50A, HSD17B1, TGFB1, FCHSD1, ZFP36, WBP1L, CYB561, MXD4, TBC1D10A, DXO, GPSM1, S100A16, TNFRSF9, BATF, MYO18B, SOCS1, ZSWIM9, CRADD, GNRH1, PRKCA, PLIN2, ACTN4, CDC42EP4, ANXA1, SHISA5, GALNS, MAP3K10, NICN1, TNRC18, SLC1A4, CAPG, GLOD5, NUP62CL, SQSTM1, TMEM59, NATD1, SAMD8, KLC4, ULBP2, C1RL, CREB3, ITPKA, SNPH, HSF4, SRA1, TCAF2, TIGD3, PROS1, IER3, AQP3, HAGH, DNAJB2, LDLRAP1, SERPINE1, USP12, STON2, TMEM63B, MSS51, NIBAN1, IQCE, SPTAN1, CTSB, IFT20, CCNDBP1, CDK19, GNPTG, FXYD5, LRRC4B, ANXA5, AP2S1, ST6GAL1, ITPR1, ARHGEF6, TRIM38, ATF4, SERPINB1, HLA-E, CORO1A, YIPF3, HAPLN3, TSPAN4, TAFA2, COMMD3, CCR10, IFI16, CCNY, SERTAD1, MLXIPL, FCGR2A, C19orf81, KLHDC8B, ZC2HC1C, ELK1, MAPK8IP3, ARHGAP25, ACTG1, C19orf73, MINDY1, AURKC, ZCWPW1, LDAF1, MPIG6B, SPATS2L, NADSYN1, PLCD3, TENT5C, ATP6V0A1, SMCO4, RNF19A, TSPOAP1, H2AC17, GABARAPL2, ADM2, CCRL2, APAF1, CTBS, EFHC1, LAMP2, LENG8, BTN2A2, SLC3A2, MSMO1, SRGN, SLC12A4, GARRE1, ASPH, CAMLG, DUSP5, KLF6, MAG, KIFC3, PLAAT3, CORO1B, PGM3, PNPLA8, BBC3, NUDT18, PIP5KL1, CALCOCO1, RXRB, FLNB, DNAJC4, TPRG1L, RAB13, TWF2, ATF3, ZFP69B, SOCS2, SYVN1, SLC36A1, ARG2, SPATA2L, RALA, ILK, FADS2, TUBB2B, ACSS2, HEXB, NRSN2, DYNLT2B, MPZ, IL3RA, SIGIRR, HCLS1, ZNF846, WSB2, MANBA, TOLLIP, DMTN, ALAS2, PGPEP1, PPP2R5C, TRIM25, H2AC19, GBA1, AHNAK, ACAT2, PTGS1, RTN4R, ETV1, MIDN, ILRUN, STIM2, DOCK11, ATP6AP1, CTH, HMGCS1, BRICD5, MXD1, PLIN3, MAP1LC3B, CFAP410, ABHD4, MIIP, LGALS8, NNMT, NIPSNAP3A, FERMT3, NPPA, KCTD13, GPR153, TSPAN32, TGFBR3, SH3BP5L, CHD2, PRXL2A, TNFAIP1, IQGAP1, CDC25C, CYTH2, STX5, DDIT3, EHD2, HHEX, TAGLN, FASTK, IL23A, TYSND1, SDCBP, PPM1N, OPTN, MAN2B2, CASP8, FAM177A1, CREM, SIRT7, MOSPD1, CERCAM, ALS2, LAPTM4B, PYGB, CHMP2A, MAP3K3, ZNF160, FKBP11, NXPH4, SPARC, TMOD2, WAS, NFIL3, CSRNP1, HJV, GMPPA, PTPDC1, RAB5B, KIAA0513, POFUT2, ATP6V0D1, TP53BP1, HDAC5, GADD45B, TAX1BP3, MCAM, ZBTB22, CIB1, SCN9A, SEC23A, B3GNT8, TFPI, H3C10, COLEC11, SCARF1, SLC66A1, SERINC2, ITGA5, MAN2B1, SAPCD1, LGALS3, GMIP, MGAT4B, KRABD3, IFNGR1, P4HA2, MYL12A, PSAP, UAP1L1, DNHD1, CTSD, ZNF513, USP20, MAP1LC3B2, NPW, ASIC3, ERG28, UBE2H, ITPKC, SNX33, IDI1, LPCAT1, TBXA2R, PXN, KRCC1, PFKFB4, NFKBIZ, CREG1, GTPBP2, ZNF697, PFKFB2, LSS, KRT19, IMPA2, VWA5A, H2AC11, BACH2, CLK1, C21orf58, HS1BP3, FBXL8, DAPK1, PHF1, FNIP2, GDPD3, CYSRT1, SNX24, VAT1, CXCL8, YPEL5, STAT2, SEC24D, ZNF841, SPSB3, YPEL3, PLK3, GLYCTK, MTG1, RASSF5, S100A10, APOL4, LRRC71, PLEKHA2, PTPRN, TNNI3, PLEKHO1, CD70, LMBR1L, SLC67A1, CRYL1, TMEM53, TACC1, DPM3, AGPAT4, PLA2G15, WNK4, HMGCR, PIP5K1C, GMFG, TMEM273, RHOC, TAPBP, ZNF251, RETSAT, SLC38A7, LPAR5, PAEP, MBD4, SGPL1, TUBB2A, KCTD11, ZNF688, LRTOMT, PEX11G, LHPP, ID2, TTC7A, PGGT1B, TULP2, NRBP1, CAPS, MC1R, FHDC1, GRINA, IL6, PNPLA2, SDC3, HEPH, RNFT1, CD53, ALDOC, S100A13, ITGA2B, DNAL4, WDR13, DDX59, C5AR1, H2AC15, C1orf116, ACTMAP, FNIP1, DAP, SFI1, CSF1, SLC16A5, NDRG2, SIL1, C14orf119, PABPN1L, KRT8, RAB22A, TMC8, RHOG, KIF5A, CD69, ADAMTS14, TMEM88, STAT3, RSRP1, PYCARD, DOK4, RABAC1, RB1CC1, BTG2, FDPS, PLEKHA4, SP6, PIP4P2, ETV2, ZNF672, MVK, RAB6B, UBALD2, RNF215, CERS5, RHCE, RALGDS, ECM1, IKBKG, HSDL1, AMFR, WDR19, FLNA, MSRB1, CAP1, ULBP1, RRM2, TUBB1, SLC25A25, ZNF222, ABHD15, ARPC4-TTLL3, PPP1R15A, PTH2R, VAMP8, NUMBL, MMAB, GSKIP, DOK3, CEBPB, INSIG1, PTPN7, KRT15, INPP5K, HPS1, GGT1, OPN1SW, PTPRCAP, DNASE1L1, TOM1, STAG3, MEF2D, SELENOM, H3C13, TBC1D7, CPEB4, TUBB6, KDM6B, NRIP3, PI4K2A, RETREG3, YBEY, ICAM5, JOSD2, PPP1R3E, CFH, LYSMD2, SMIM29, GPR108, TENM1, AAMDC, TRPV2, EPHB6, ATP6V0E1, RRAD, RFPL4B, CLIP2, RAB11FIP4, MARF1, NT5C2, NABP1, AP2M1, EDEM2, ETV4, ZMIZ1, CREB3L1, SLC38A2, GTF2E2, PPM1M, C22orf23, CTSA, MZF1, ATG2A, SMAD7, TTLL3, GSDMD, PLXNA3, MYO1C, ARFGAP3, DUSP3, SARAF, ENO2, KCNE3, H2AC25, HBP1, ACAP3, FDFT1, NPEPL1, SORCS1, PMP22, KLHL24, IRF7, VIM, SERPINB6, CNTNAP1, TBC1D20, CSRNP2, H3C12, CCDC159, LBX2, MAP3K6, TMEM134, MMP14, AMPD3, TOM1L2, PHLDA1, HTATIP2, TEAD2, ID1, STK40, PEAR1, NQO1, CYB561A3, FZD7, LY6E, B3GNT9, TMEM191C, CARHSP1, NDRG1, TP53I13, ANKRD9, H4C5, SLC9D1, TXNDC2, SH2B3, RABGEF1, UQCC5, GSN, JUN, FCRLB, MPDZ, SOCS3, FES, AJM1, SLC45A3, SMIM14, OR2B6, H2BC11, BEX2, MFGE8, NCALD, NDST2, ARID3A, SPRY4, C2CD2L, OBSCN, RENBP, IL11RA, SEMA7A, IL10RA, KRT18, BMF, P2RX6, PCED1B, COPE, PHF21A, ABHD12, TMEM50A, H2BC21, DERA, ZBTB38, SEC14L1, USO1, PRAF2, NAGLU, G0S2, JUNB, RNF145, YPEL4, ABCD1, CASP10, CTNNBIP1, MPO, GNMT, PTPRH, BRI3, CCDC88B, DUSP16, MTURN, CMTM6, TPM4, APOL2, TRIM5, PCED1A, H3C2, HSPA13, ST3GAL3, COQ10B, DCAKD, FAM111A, TREX1, MSH5, PPP1R27, SSH1, FAM53C, LRRC8B, FLOT1, DOK2, TP73, FAM178B, MXRA7, TMEM60, NFKBIA, EPG5, GIPR, ARID3B, ABI2, SULT1A1, NEMP1, H6PD, ANKRD10, KCNIP2, FREY1, KCND1, LRP10, DYNLRB1, TUBB3, NBPF10, EXOC3L2, ADGRV1, TPP1, CFAP36, EMP3, ORAI2, MRNIP, WIPI1, H2BC15, TRIB1, CNPY4, TCAP, AKR7A2, ENDOV, CTNNA1, UBXN6, TP53INP1, WASHC3, KIF13B, ARAP1, ANO6, DENND6A, FAM220A, TEP1, CCDC74A, RHBDD2, GLMP, SLCO2B1, ACAD10, CD58, HES1, SH3BGRL3, ARMCX3, SKAP2, STIM1, TLNRD1, LAPTM5, AGER, PLD3, OSER1, CEMIP2, APBB3, AGA, RIT1, TSKS, NHLRC4, ZFAND3, HEY1, BICDL1, ARPC1B, LYRM1, RNASEK, CD9, IFI35, PTGDR2, CASP9, SIRT2, NPAS1, AMN1, SOD3, RHOH, C12orf76, TRAPPC14, SKIL, CD52, KRTCAP3, GSTZ1, RTN4, MLLT11, AP5Z1, PBXIP1, IQGAP3, PRR29, CDC42SE1, FUT1, DYNLT3, BBLN, RNF11, PHTF2, MAFF, MIF4GD, CD37, SCG3, ACAA2, ELAPOR2, IFI6, APOE, NAPSA, PLGRKT, PIK3IP1, SEC31B, SLC6A6, ZNF837, MICU1, GMPR, GOLGA5, PINK1, NUCB1, PROCR, ATP6V1D, COMMD7, EPAS1, ACRBP, CCSER2, DNAJB9, DLG4, FTL, TMF1, NEIL1, FCRLA, LMNTD2, STX3, IRF1, SRGAP2B, NPL, PABPC1L, PPP2R5B, ERV3-1, CTDSP2, ATG101, MAPKBP1, UNC5CL, UBC, STRIP2, LTK, SCD, CLN8, GABARAPL1, ZNF425, PGD, CEBPG, CBX7, KLF10, SELPLG, SLC26A2, NRBP2, CORO1C, PGBD2, SNAP29, RHEBL1, SMDT1, MAML2, RMC1, ABCB1, PHGDH, H4C8, HEPACAM2, TMEM175, ABHD16A, HERPUD1, ICAM1, MGST3, TUBA1A, PHTF1, PET100, CFAP53, PDE6D, RAB11FIP1, ANKRD33B, MAPK15, BAIAP2, ANAPC16, OGA, THAP8, CHIC2, COL6A5, SNAP23, TCEAL8, TMEM219, SNCG, PPP1R3B, SWAP70, IGF2R, FIG4, TNFRSF12A, SORBS1, APOC1, H2BC12, NEK7, PIGP, PEA15, SREBF2, GUCA1B, RALB, CD3D, C8orf58, EBP, SDC4, LPIN1, ATP2A3, IFNAR2, RBCK1, TINAGL1, NAGK, SEL1L3, UBE2F, CLCN5, NFKB2, SPATA25, SMAD3, DNASE1, TSC22D4, SMOX, SEPTIN6, PLD1, LIMA1, DYNLT1, PTK2B, RNF213, KCNAB2, DCHS2, ARSA, FAM234A, LMNA, RMI2, PLA2G6, PDGFA, SRGAP2, SDF2, C11orf96, DHCR24, RCBTB2, SCIN, LYG1, ZFYVE1, PLXNB3, MAPK8IP1, TNFRSF10B, SPATS2, PPP1R16B, KCTD7, P2RX1, ZNF654, NIBAN2, DDAH2, SKA1, SPACA6, FILIP1L, DBI, ZBTB17, SEMA4B, ST7, FAM131A, INSIG2, IGIP, OSTF1, CSTB, LRRC8A, PDLIM7, SLC2A3, GLB1, SUN2, PLAU, B3GAT3, DNAJB5, ARHGAP33, TMEM184B, NCR3, TMEM107, NEDD4, WHRN, BNIP3L, NES, WARS1, CEP164, MRAP2, KDM3A, SPMIP3, CD80, TRIB3, ACYP2, H1-2, COPA, PLEKHG2, STARD10, SERPINI1, FTH1, LPIN2, IDH1, CDKN2D, RGL2, WDR26, CAMSAP2, PLEKHM1, ESRRB, HARBI1, KDELR3, CLDN7, IL16, SPI1, RTN2, ZSWIM4, JUP, UPP1, ANKRD13D, FOXO3, RRAS, APOL1, FHIP2B, TP53INP2, VPS16, SAT2, SMYD3, BOLA1, BLOC1S3, CUL4B, CHAC1, CFAP161, FAM229A, ZDHHC12, LEMD2, CHP1, GRAP2, SELENOI, TMEM41B, CLEC2B, CA13, PDCD4, YIF1B, IL2RG, SH3BP2, ZNF497, TMEM217, PMM1, TIGD6, P4HB, TIPE1, SOX15, RINL, TPT1, TUSC3, ATP6V1B2, NAB2, GOLM2, ANKRD37, NEK8, NLGN3, TENT5B, TIMP1, REEP5, MICAL2, SPDYC, SP140L, IZUMO1, PEX6, N4BP3, OS9, FRRS1, PTPRR, ERCC1, DNASE2, ZDHHC11, ABHD8, CA11, FAM8A1, ANK3, TNIK, HFE, MORN4, BMP1, SLC41A3, ANXA9, BBS12, HSPB3, STK17B, CLCN7, SDCBP2, MYO1D, JUND, ZCCHC24, MROH6, KBTBD8, DUSP10, CBLB, RHD, SYF2, EIF2AK3, PIP4P1, ACSL1, SRGAP2C, NCOA7, ACSM3, ZGLP1, ATOSB, ATP6V0A2, PCBP4, FN1, MBOAT7, ACVR1, FADS3, ASPRV1, FRMD8, PIK3CG, QSOX1, ITPRIP, ATF7IP2, LIPH, VGF, RNF39, SLC39A13, KSR1, GP6, STXBP2, TMSB4X, DHRS2, ASB16, CLIC4, MRPL53, YJEFN3, MLXIP, AKR1C3, HGSNAT, PAGE2, GAB2, TMEM54, DYRK1B, ARHGEF18, OCEL1, LAPTM4A, ACE, ASNS, ZNF329, ESYT1, STAC3, GPANK1, CYB561D1, NALF1, NTRK1, RHBDL1, VWA7, MTCP1, LY6G6C, PLP2, ENO3, TMEM87B, IDUA, ORAI3, MTHFR, HEXD, SCNN1D, C3AR1, GDI1, CCPG1, CISH, GNG3, LDLR, TCEAL9, BHLHE40, GGT7, RRBP1, IER2, PCK2, OSGIN1, UBXN11, CCR7, RND2, NEU1, ITGB5, CAPN2, MIMS2, MICAL1, TMEM127, PHACTR1, RBL2, MCRIP1, VAMP2, PRSS16, POLD4, BBIP1, KHNYN, SAT1, BTBD2, NCOA4, PLA2G2C, MADD, H2BC17, BMPR2, ACTR1B, SPRR2D, CDK2AP2, WFIKKN1, STAT6, SMAD6, ANAPC11, STARD4, H4C4, CBX4, NLGN2, BLOC1S1, TMEM187, NT5DC4, UBE2B, IZUMO4, FXR2, TMEM116, EGR1, H2AC13, GTF2IRD2B, KLK1, CXCL11, PEDS1, TSC1, STPG3, ZNF76, LZTS3, ZNF211, PIERCE1, SLC16A13, SC5D, ARL3, PIGV, CHFR, TMSB10, TMEM91, VCL, RAB32, RTL8C, CD63, CDKN1A, SERPINB9, RNF170, LYZ, CUL9, NHSL3, ZNF117, AMDHD2, NINJ2, BCL6, MST1R, MAPRE3, IRS2, CALU, SACK1A, CASP7, LY6G5C, RUSC2, IQSEC2, LONRF3, INHBE, ZNF226, DAPP1, TMEM135, EDEM1, TAC3, GRN, ELOVL7, AVL9, ZC3H10, MAPK13, RAPGEF2, PIERCE2, BTBD19, CFAP119, RABL2B, APOBR, IDS, GZMM, ANXA2, NKG7, MAGED2, TMBIM1, SGSM3, AMIGO2, MFSD6, MAP7D1, CLDN9, C1orf56, LCAT, FAM114A1, CDC42BPB, GDA, PPARD, RHBDF1, SLC38A6, HSD17B7, RELB, LRRC57, TMEM80, C4orf33, RNF224, EVI5L, RAC2, DAD1, KCTD18, RABEP2, SLC37A3, PRKACA, SLC17A5, CTSL, CD33, WDR54, CARD11, ARF4, NFATC1, MTMR14, COMMD6, KLHL22, LAMB2, IFT122, GOLGA2, CCDC17, ZYX, INKA1, CTSK, TESK2, ZNF432, ARFGAP1, ZNF140, CFLAR, METTL25B, FOSB, AREG, MR1, GNRH2, KRT79, CLCN3, SNAI1, LCP2, PTTG1IP, FBXW4, IER5, G6PD, MCOLN1, HPCAL1, PAFAH2, H4C9, SQLE, TJP2, DUSP1, CYSTM1, CASS4, SPATC1, IKZF4, CCDC136, ING4, APC2, RRAGC, QPRT, BTG1, NRGN, DVL2, KIF21B, GNS, MFSD11, EVA1B, KCTD10, WBP2, IL4R, PRDX5, MARK4, ORAI1, TKFC, ASIC4, PHACTR2, P2RX2, PROCA1, WDR45, FNDC3B
Column: DataSheet3.xlsx-Intersection_FC_1_5_padj_0_05-Unnamed_7; DataSheet9.xlsx-Upregulated-Unnamed_1
Caption: Click here for additional data file

Paper: PMC9634663 (part 3 of 8)
